Source: Rummagene, which extracts columns of genes from supplementary tables. Genes are given as human symbols even where the study used another organism, and not in the table's order.

Genes (25): ADH1B, ANTXR1, APOC2, APOC3, ASNS, CD36, COL10A1, COMP, EPPK1, HBB, LAMA3, LXN, MFGE8, MISP, MMP14, PKM, PLPP3, RAB11FIP1, S100A11, S100A6, SFN, SFRP4, TSPAN1, VCAN, VILL
Column: mmc4.xlsx-Sheet1-gene
Caption: Supplementary data 4

Genes (68): ADH1B, ANK3, ANTXR1, ANXA10, APOC2, APOC3, ASNS, CA1, CA3, CAV1, CD36, CEACAM5, CLEC11A, CNP, CNTN1, COL10A1, COMP, CPA3, CREB3L4, CRIP1, EPPK1, FBLN2, FMOD, GSTM2, HBA1, HBA2, HBB, HBD, HTRA1, ISLR, L1CAM, LAMA3, LGALS3BP, LXN, MEPCE, MFGE8, MISP, MMP14, MMP2, MPZ, NCAM1, NEGR1, OLFML1, PCOLCE, PF4, PKM, PLPP3, PRDX2, RAB11FIP1, S100A11, S100A16, S100A6, S100P, SERPINB5, SERPINF1, SFN, SFRP4, SLC2A3, SLC4A1, SPTAN1, SRPX, SYNM, THBS3, TIMP1, TSPAN1, VCAN, VILL, ZXDC
Column: mmc3.xlsx-Sheet1-gene
Caption: Supplementary data 3

Paper: PMC8551523
